Paper: PMC3307705
Source: Rummagene, which extracts columns of genes from supplementary tables. Genes are given as human symbols even where the study used another organism, and not in the table's order.

Column: pone.0032834.s002.doc-0-GeneName
Caption: regulation of cell cycle and proliferation, DNA-binding and transcription, metabolism, signal transduction, development, etc. (**Table S2**)  Downregulated genes by microarray(DOC)  Click here for additional data file
Genes (113): RALA S100A13 SPARC CSTF2T LIMA1 HBA1 ARID3B SERPINA12 RAD51C SKIC3 BLVRA HSD17B10 SPAG8 IL18BP NUDCD1 EPN3 TWIST2 NEU1 TTLL2 CCL25 GJB5 IFNA21 RELB MYH3 ABCC4 SEMA4C PLCB2 RBM3 SLC2A5 SLC13A1 MFAP2 ATP6V0C TDP1 BMPR1B HDAC9 P3H1 KREMEN2 PRRC2B MTMR1 MRPL58 TADA2A IL13RA2 APOA1 MTNR1B RAP1GDS1 RGR IDO1 STAU1 HSD11B2 LMO2 AKR1B10 GABRQ HERC5 CYGB CABP5 NFE2L3 POGLUT2 CDHR5 CDK13 B3GALNT1 ST3GAL4 CD84 TNXB PTPN18 ACTL7B SERTAD2 GABRR2 SOD1 ALOX12B HOXA7 TRH IFNA4 RALBP1 RCAN3 TK1 FLNC ASF1A ADGRG1 SYNC P3H3 PLCL2 SORT1 HLA-A ABCC6 PRPSAP1 GNB3 NUP50 FBXO32 PPFIA1 RAD50 SDHA CNOT4 KRT9 VAMP1 GPR15 ZNF300 SCNN1A TAF12 CAV2 SYTL4 MRPS5 CFB ARRB2 PLA2G2E AP3S1 NCKAP1L LGALS13 ERBB4 DDX18 ZFP28 OGG1 OTX2 TAX1BP1

Column: pone.0032834.s001.xls-Sheet1-Unnamed_0
Caption: cancer, including control of cell proliferation, apoptosis, signal transduction, transcription regulation, immunity and defense (**Table S1**)  Human miR-181a 691 conserved targets(XLS)  Click here for additional data file
Genes (669): BCR ZFHX3 PAPOLG GSKIP MTCL1 AKT3 CSNK2A2 PDK4 INO80 NR2C2 AKAP6 PPP1CB MTMR7 KCNMA1 LIF CNNM2 SCOC HMGB1 KBTBD8 GOLGA8A ANO1 ADAMTS18 PI4K2B CTDSPL DHX57 BCL2 RNF34 PHF3 DUSP10 ADAMTS5 ARFGEF2 ENAH MAP2K1 TENT5A RALGAPB SCML2 MTMR12 FKBP1A HNRNPH1 ETNK1 FNDC3A SACM1L ELAVL2 SENP1 ZIC5 BMP3 RAP1B RASSF1 KLF6 NLK ATP8B1 CPD INPP5E ZC3H6 PCNP IL1A AFTPH CREB1 PRKAG2 MAP1A FGFR3 ZFAND6 TNPO1 CARM1 FOS SYPL1 MMP14 CNTNAP2 PPFIA1 SOX5 PABIR2 ETV6 PRICKLE2 MARCKS FHIP1B TBL1X JAZF1 SEL1L CREBZF BRD1 RNMT SP7 DOP1A NMT2 ATP2B1 SYT3 TMCC1 CD163 TM9SF3 DMTN ARID5B YOD1 ABI3BP PTPN9 MITF SMAD7 ACAP2 CRIM1 ARHGEF7 HOXB8 SIX2 SOX6 FOXP1 UBE2B NR3C1 PLPPR4 PCDHA12 SOWAHA ANKRD50 MTPN ABI1 TTC39A TBC1D1 SAMHD1 PLAG1 CCAR1 BCL9 KANK1 TBPL1 TOM1L1 PNRC2 AAK1 ARSJ GRB10 BAAT DPYSL2 DUSP5 COL16A1 MTFR1 EPHA4 DDX3X EED NOVA1 DERL1 DPP10 ZNF618 CTTNBP2NL TEAD1 SPIRE1 RBM25 DIP2B EN1 GALNT16 ARF3 CDC73 CDX2 YWHAG PRKCD CBX4 CDKN2AIP CARD11 E2F7 SLC2A3 BCL11A LRP12 PCDHA1 IGF2BP3 CIT MSI2 RALA CCSER2 ERF ATP1B1 CPEB4 PLS3 CUL3 CD2AP TAFA2 ILF3 LRP4 PLEKHJ1 MBOAT1 PPIP5K2 PIK3R3 TCERG1 LMO1 DNAJC13 ARIH2 ATG5 BIRC6 ZIC2 MAP1B KPNB1 STIM2 DCUN1D1 CHIC1 UBL3 GID4 SLMAP MEX3B DYNC1LI2 GNAO1 ZIC3 HSP90B1 NAA50 LMO3 RGMA ATP8B2 FLT1 ATP2B2 INPP5A SS18L1 USP15 CSTF3 RORB STC1 ADM KLHL5 NSMAF HCN2 MTURN CAMTA2 DNAJC21 PSMF1 GPBP1 ONECUT2 IGDCC3 ANKFY1 BEND3 PKNOX2 AFF4 THRB TRIM39 BTBD3 FAM13B PKN2 PTEN MSI1 ZNF664 GLIS3 ZC3H11A GREM1 PLCL2 LMX1A ZNF25 ZNF536 TNRC6B PPP1R12B FRYL CALM1 MKNK2 MECP2 ETS1 RIN2 CCN1 RAB3IL1 TNFRSF11B ITGA3 RBM26 PCDHA6 TMEM9B BMPER RNF6 PALM2AKAP2 RPS6KB1 ITSN1 DLGAP2 NAP1L5 CDON METAP1 ZNF615 WDR37 SRGAP1 SH3GLB1 PRTG CELSR3 TMEM94 TRIM3 TTBK1 LMBRD2 EGR3 PCGF2 POU2F2 TBL1XR1 PRKCE ADCY1 ACVR2B RSBN1 MIP SEC24A MCL1 BHLHE40 GOLGA8G LCLAT1 PDHX PLPP3 IMPG1 QSER1 PLEKHA3 PCDHAC1 CBLB RPS6KA3 ZFP36L1 ANKRD13C SLC9A6 GRK2 RAB11A NPEPPS PPP3R1 ARRDC3 NPTXR KLHL2 MEX3C ITGB8 TAB2 BNC2 DAZAP2 MAT2A TXNDC12 EPB41L4B ZDHHC7 HEY2 CLASP1 SRSF7 ELN PAM TAB3 GAPVD1 PROX1 NR4A3 PHLDA1 C2CD5 SIPA1L2 IPO5 NIPBL NFAT5 LBR VGLL4 HIC2 PURB GPD1L TIMP3 GSE1 NR6A1 CXXC5 TRAK2 G3BP2 DUSP6 MIER3 GRM7 ADAMTS19 EPS15 ADAM11 SYNPR SHROOM3 ZNF468 AP1AR KIF3B CBFA2T2 GRIA3 ADAMTS1 PHOX2B SENP2 FMR1 LPP PCDHA8 TULP4 MED26 FNDC3B BACH2 DCBLD2 MAPK1 CNTNAP3 RTF1 DMXL2 NOG CBFA2T3 KIF5C BMPR2 MEAF6 CTTNBP2 PCDHA13 DCAF12L1 PCDHA5 GATA6 SRPK2 PHAF1 EN2 ZNF697 PODXL GRK6 CD4 PCDHA3 TSC22D2 ZNF302 PER2 YTHDF2 FUZ KPNA1 PDIA6 ATF7 SFR1 MYBL1 ZFAND5 MTMR9 ACVR2A CGGBP1 CCNK B4GALT1 EPC2 TMEM167B PAK5 NCALD ABTB2 ZCCHC3 PI4K2A PAFAH1B1 RAD21 BCL6 RBM22 TMEFF1 MIDEAS AP1G1 CBX7 BAZ2A GRIK2 SMAP1 ZNF207 LARP4 BCLAF1 FOXK1 TGFBI CLIP1 SPRY4 SIX4 PLS1 PHF20L1 CSNK1G3 S100PBP CCDC6 OTUD4 CNOT6L UBE3C MAMDC2 HMGB2 CACNB2 TMEM127 TARDBP PCDHA4 TM9SF4 ARNT2 PCDHA10 KLF15 LRBA HOXA11 GLCCI1 GOLGA1 DOCK10 PAWR BAZ2B LIN28B LPCAT1 RABGEF1 ZFP90 HYCC2 IRS2 CCDC88A ZDHHC17 HNRNPK TRPM3 UNC5A LIN7C RNF182 FAM3C CDYL ASIC1 NOL4 TMEM242 QKI YY1 BICDL1 HSPA5 SLC38A2 TNP1 IQSEC2 MTF1 RAI1 CDKL2 CCNJ SLC25A25 BCL2L11 WDR82 SMG7 CCDC85A MYH10 MGA ATP2A2 LONRF1 UBP1 PUM1 EIF4A2 LIN28A GIGYF1 SLF2 XYLT1 TRIM13 PALLD USP42 RUNX1 LEMD3 SPECC1L FBXO33 ZFHX4 ZBTB41 EPHA7 SEMA4G NCOA2 DOCK4 MAP3K3 RAN RECK SCHIP1 OSBPL8 PHTF2 ROBO2 CAMK2G MAP4K4 CPNE2 PAK4 IGSF11 PCDHAC2 BPTF GOLGA8B NEGR1 JADE2 CUL5 CRYBG3 ACSL1 NFIB NBEA USP33 SYNE1 PDCD4 NPTN MAP7D2 GHITM TOX C6orf62 PSPC1 HOXB5 SNN MB21D2 DOCK7 PHF2 SIRT1 DLG2 GABRA1 LRRN1 IQGAP2 TGFBR1 YTHDF3 DEK GNAI1 ADARB1 RSPO2 CHD7 KMT2C IRF2BPL MGAT2 PCDHA2 CNTN4 ST8SIA4 TOGARAM1 PALS1 RAB11FIP2 KCNK10 SEMA4C PICALM ADGRB3 KIAA1217 CSNK1G1 ERG SERTAD2 ELOVL2 GDPD1 ETF1 MBOAT2 PPM1B IGF2BP2 BRWD1 KAT2B AGFG1 POM121 SLITRK1 PRIMA1 ADCY9 SLITRK2 PBX3 NAB1 HEXIM1 HLF OGT PTBP3 HOXA1 TMED5 EGR1 GLS EMSY ADO CNOT2 CDH13 HPS3 MAP3K10 GMFB RLF ZBTB4 MIGA2 SLC25A37 ARL3 AGPAT1 GRID1 GPD2 DNAJA3 ZNF800 HAND2 SSX2IP PIAS3 MINK1 ATXN1 FBXO11 GPM6A CAMSAP1 PCDHA7 LRRC32 TRIM71 TNFSF11 MBNL2 RASL10B ATP11C SEC24C TMEM168 NAA15 YTHDC1 HECA PDGFRA LUZP1 CHD9 RBBP7 PSAP ARL5A CDC42BPA GRM5 APLP2 AFF1 CACNA2D2 GRIA2 CDK17 FMNL2 ESR1 MAEA MAPT CD69 HOXC8 BAIAP2 EBF3 TBC1D4 CNR1 MYCBP2 FIGN PPARA SYPL2 WSB1 ADAMTS6 HYOU1 NRXN1 TENT4B RIMKLB STAG1 MYO1C
